Paper: PMC6176806
Source: Rummagene, which extracts columns of genes from supplementary tables. Genes are given as human symbols even where the study used another organism, and not in the table's order.

Column: noy088_suppl_supplementary_table_s3.xls-all_vessel_enriched_genes_tumor-Table_S3_Genes_enriched_in_the_vasculature
Caption: tissue, we identified 456 genes that were preferentially expressed in the vasculature (Fig. 1B, **Supplementary Table S3**)  Click here for additional data file
Genes (396): CASP10, PPARD, TGM2, CENATAC, MCAM, SULT1B1, RANBP17, VWF, IVNS1ABP, TPM2, CD36, ST6GALNAC3, CFI, FHL5, XAF1, RAMP2, NRP1, CALHM5, TBX3, CALD1, SLCO2A1, TES, C3orf62, A2M, GAS6, PALMD, FMO3, PECAM1, RIMKLB, CT45A2, SLC7A11, COX4I2, HIGD1B, CD163, GIMAP7, LRRC32, SRARP, TIE1, SLC5A6, TMEM74B, ISM1, ESM1, CALCRL, NET1, LEF1, COL4A1, NPIPB3, MYL9, ADAMTSL4, ROBO4, B3GNT2, ZEB2, PMAIP1, ST6GAL1, IFI44, CFHR1, ENPEP, GPR85, CCDC3, FLVCR2, PKP4, CGNL1, AFAP1L2, ENG, PLSCR1, COL14A1, CT45A5, C7, IFI27, HMCN1, ITGA10, PODN, QRFPR, MYO1B, SLC16A6, RNF144B, PREX2, SLC2A1, HERPUD1, PLP2, EPSTI1, ANO2, ACSL5, LRCH1, SMG1, EOGT, GRAPL, SLC39A10, RNPC3, SLC7A1, UACA, CCNL2, SCML1, TTN, APBB2, RGCC, RERG, ANKRD36, CDH6, CKMT2, NR5A2, DLC1, DACH1, BMP6, OR6V1, DIPK2B, GRM3, DUSP6, PRSS23, MYOF, LPAR6, THSD1, ACTN2, DSP, NEK3, ADCY4, GBP4, A4GALT, GPCPD1, MX2, STX3, FN1, ANXA3, CFH, FKBP9, ASPN, SLCO2B1, MUSTN1, CC2D2B, SP100, IFITM1, MSN, ATP10A, ERV3-1, FLNB, IFITM3, JCAD, RBMS2, FOSB, ATP7B, TNXB, SMTN, COLEC10, CD55, ERG, ACTN4, LRRFIP1, RASGRF2, CCN2, HLA-F, TRPM6, OMD, MX1, STC1, TNS2, COL6A3, ZNF366, ACTA2, MYCT1, SMCHD1, NPAS2, STEAP4, PAPSS2, PDE8A, PRKCH, TAS2R50, ABCB4, DGKH, OCLN, MYLK2, NID2, FRZB, MYH9, SVIL, TAGLN2, OGN, INSR, HLA-E, RNF152, SLC46A3, CLEC14A, GPR4, ARHGAP29, CCDC85A, PI15, GPR21, CCDC102B, EDN3, MICA, MARVELD1, APOLD1, PARP9, MECOM, SLC7A5, KCNRG, NID1, FSTL1, ELOVL7, RASGRP3, ADGRL4, CLK1, TIMP1, CD248, KLRC4-KLRK1, SLC38A11, CYSLTR2, CCDC68, GIMAP4, GPER1, CLDN1, SPIN2A, MFSD2A, LAMB1, FZD4, IGF2, TNFSF10, COBLL1, NUDT4, ALPL, COL4A2, SORBS2, EPAS1, SLC19A3, PLCB4, COL3A1, OR51E1, RAPGEF5, LUM, CD34, PODXL, PNP, TVP23C, CRACR2A, TFRC, CD93, CYYR1, SPRY4, PPFIBP1, PLVAP, GIMAP8, FLT1, PDE7B, CCDC141, CAVIN2, FOS, GNG11, DOCK9, DENND2C, FAM111A, OR10AD1, CYP1B1, ETS2, ABCB1, EDNRA, NBEAL1, GIMAP5, FOLH1, MYO15B, IFITM2, ANGPT2, EDN1, PELO, TEK, ZNF224, RPGR, TRPC6, TM4SF18, DUSP1, FMOD, ADGRD1, EMCN, GJC1, DCN, SSRP1, EMP2, CEP112, TBC1D4, HEG1, CA4, KDR, PDLIM1, SLC5A4, TARP, SLC9A2, PTP4A3, HECW2, PHLDB2, SLC38A5, VIP, ENTPD1, ETS1, PDE5A, CLEC3B, ADH1B, LSR, SLC30A10, SLC6A12, CEMIP2, WEE1, RUNDC3B, CA2, SPRY1, RBPMS, THSD4, PTPRK, RGS5, CT45A3, CLEC2B, ITM2A, PLXDC1, CFB, ADGRF5, ATP8B1, ACVRL1, IGFBP3, ITGA8, ABCC9, KLF4, PTPRM, HTR1F, SLC16A1, LXN, OR2A1, CFLAR, NEBL, SPDYE1, GRM8, JAG1, LAMA3, KIAA0040, ARGLU1, FAM124B, FILIP1, CCNL1, HEYL, ABCG2, OLFML2B, ADAMTS1, RBMS3, BCAM, APOL1, MPZL2, SLC38A3, MMRN1, MATN3, PAQR5, TIMP3, TGFBI, FBXO9, EBF1, ITIH5, SMOC2, SHROOM4, INPP4B, PRKG1, OR52B6, CRYGS, STARD13, CT45A6, ACTN1, SAMD12, FGD5, CT45A1, BTNL9, PDGFRB, CDH5, LRRC36, MYO5C, LAMA2, RAPGEF4, GUCY1A1, ICAM2, MRTFB, UTRN, LAMA4, CLEC1A, HLA-B, GBP1, GRB10, NOSTRIN, ADGRL2, AFAP1L1, SERPINH1, ESAM, PCDH18, COL1A2, PAWR, PTPRB, MT1E, PDE3A, LDB2, FLI1, PLEKHA1, NOX4, REP15, BGN

Column: noy088_suppl_supplementary_table_s12.docx-0-Transcription_Factor
Caption: in TGF and hypoxia signaling pathways were significantly enriched, such as SMAD3 and HIF1α (**Supplementary Table S12**)  Click here for additional data file
Genes (6): FOXO1, SMAD3, TFAP2A, ETS1, STAT3, HIF1A

Column: noy088_suppl_supplementary_table_s10.xlsx-Sheet1-Unnamed_1
Caption: significantly upregulated and 2 genes (C10orf113, CALCRL) downregulated in IDH wild-type LGG (Fig. 3A, **Supplementary Table S10**)  Click here for additional data file
Genes (60): ACTN1, DUSP6, ADGRL2, BCAM, FSTL1, CALCRL, MPZL2, MYO5C, SPRY1, EMP2, DLC1, SERPINH1, ASPN, OR51E1, MICA, TIMP1, TAGLN2, WEE1, ANGPT2, MYOF, LAMA2, LEF1, SP100, NPAS2, FKBP9, SVIL, SPRY4, PDE7B, RPGR, MSN, PLSCR1, NEBL, ENPEP, ADGRD1, COL4A2, GJC1, IFITM3, TES, IGFBP3, MYO1B, XAF1, CDH6, NOX4, RBPMS, OR10AD1, LXN, CFI, ADAMTSL4, MCAM, CGNL1, TNXB, TFRC, MARVELD1, PLP2, PAWR, ATP8B1, AFAP1L1, LRRC36, COLEC10, BGN
